Paper: PMC10362058
Gene lists read by software from the paper's tables and supplementary files (Rummagene). Names were converted to human gene symbols, whatever the organism studied; row order is not kept.

Column: 41420_2023_Article_1553.pdf-7-Target
Genes (5): PDE5A, AKR1B1, SLC5A2, ACAA2, NR3C2
